Gene lists read by software from the paper's tables and supplementary files (Rummagene). Names were converted to human gene symbols, whatever the organism studied; row order is not kept.

Genes (5): JUN NFATC2 PBX1 SP1 ZEB1
Column: 41434_2022_Article_335.pdf-6-Unnamed_0

Paper: PMC9750860
